Paper: PMC11827366
Source: Rummagene, which extracts columns of genes from supplementary tables. Genes are given as human symbols even where the study used another organism, and not in the table's order.

Column: 13287_2025_4199_MOESM2_ESM.pdf-1-Antibody
Genes (5): CRX ABCA4 SQSTM1 TGOLN2 NRL
